Paper: PMC8557391
Gene lists read by software from the paper's tables and supplementary files (Rummagene). Names were converted to human gene symbols, whatever the organism studied; row order is not kept.

Column: main.nxml--Protein
Caption: p62 binding triggers Keap1 autophagic degradation, resulting in a more sustained Keap1 inactivation [77]. **Table 1**  Cellular proteins, competing with Nrf2 for the Keap1p62prothymosin αDPP3WTXPALB2iASPPCDK20gankyrinHBXIPMCM3IKKβFAM129BRMP
Genes (8): NIBAN2, MCM3, AMER1, LAMTOR5, PALB2, DPP3, CDK20, PSMD10
